Paper: PMC3638713 (part 23 of 31)
Gene lists read by software from the paper's tables and supplementary files (Rummagene). Names were converted to human gene symbols, whatever the organism studied; row order is not kept.

Column: OTT-6-447-S4.xml.xls-t-test_p-value_threshold_0_05-Unnamed_72
Caption: Health. The fold changes of genes that were upregulated in cancer are also reported (**Supplementary Table 4**)  The fold change of genes that were upregulated in cancer
Genes (1797): ARAF, DRICH1, HSD17B4, FAM114A1, LURAP1, ALDOA, MAPRE3, GGT1, VPS11, DAB2IP, NUP210L, ANKRD13A, ZFPL1, PPARA, UAP1L1, CCND3, MAP7D1, NDUFB7, DBP, WDR54, ICAM5, SHKBP1, MRPL46, TCN2, RBM4, MAPT, SLC25A6, APH1B, FADS6, PRMT1, DUS3L, DUSP2, HAX1, TRPT1, SLC45A4, PARVB, GNRH2, TBL1Y, UBN1, RASSF1, TRAPPC9, ACADS, KRT10, TLE3, DGKG, CASKIN1, TGIF1, RPN2, MAN2C1, KRTAP9-4, ACAA1, HGH1, RBM47, ISG20L2, THAP8, PAX8, PRMT5, CDK10, NAA38, SH3BP5, TP53I13, TM6SF2, RBMX, PLAGL1, DNHD1, KLHL22, DRD4, SDHA, TP53, C8A, PARS2, SLC8A2, FAF2, CDC42EP5, TRADD, TRIM41, BCS1L, AKAP8L, CHST15, ATP13A1, PRKAB1, CYB561A3, APRT, CDH26, TCAF1, APOE, UNC119, H1-4, RERE, MRAP, EPHB6, BMS1, RPL37, MEX3D, CYB561D2, MRM2, USP5, KLHL17, KCNJ4, FCSK, ADAM8, NUDT16L1, PRKCSH, HDAC11, NISCH, ITPRIP, COG4, POLL, ZBED1, MRPL38, STARD10, PLEKHO2, CAPN5, MCOLN1, CDH22, PFKL, ABTB1, CSTPP1, PLXNB2, PNPLA6, SPEN, KIF17, TIMM44, ZNF574, ERRFI1, ERLIN2, CRYAB, HDGF, NELFB, NSUN4, PILRA, ASCC2, MAU2, CARD11, PRDM4, TMEM198, ZNF296, NSUN5, ADCK2, PRR11, SLC2A8, NKIRAS2, SLC43A2, KLF13, MAP2K2, NDRG2, TMEM158, JUND, MPPED1, CTSB, ATP5MC1, PKP2, TSLIG3C, RNF31, ZFAND3, SNRPB2, ZNF580, SMAP2, CAMKK2, DDHD1, DHCR24, MRPL23, NUP210, DHRS12, VARS1, BCKDHA, INPP5E, TRPM2, GPT2, PCDHGA2, TNFSF13, PLEKHB2, TRAPPC1, PMF1, CETN1, USP4, IPO13, RRAD, OTUD7A, SPINK1, RILPL2, ECHDC3, MICAL1, PRR13, ZNF91, LDAF1, IKBKG, VMA22, PLA2G6, AIFM3, NSD3, SNRPN, RAC2, EIF3F, TJP3, VOPP1, EMC10, TRIR, SLC35A2, ZBTB7B, ATG2A, ICAM1, VPS39, LONP1, RHBDD2, CHI3L1, CAND1, ZDHHC8, DOLK, PYGB, ATG4B, GMEB2, NADSYN1, RC3H2, SHFL, DDX39B, SOCS1, DMTF1, MAPK1IP1L, KLHDC8B, PWWP2B, BOP1, TOM1, MZF1, TARS2, PRPF8, TEX261, ZNF12, HES5, OGFR, PCYT2, PIK3IP1, OPN5, HNRNPUL1, TMEM213, ATP6V1H, CYBB, PXK, PDE1C, CARMIL3, LPCAT1, SCYL1, GNL1, NUMA1, FBXW2, VRTN, EXT1, ADPGK, DLGAP4, CCDC106, ZNF614, FIGN, GRINA, DNAJC28, UCK1, METTL25B, PPDPF, CDC37, LCE1E, PACSIN2, ILK, SNIP1, P2RX5, AHNAK, TNFSF9, GALNT6, ZNF513, IL2RA, MIB2, TLCD3B, TIMM17B, CXXC5, BCL2L10, GORASP1, SLC24A1, IGF2R, TXLNA, MICOS13, DNAJC4, PRND, PSENEN, SCRIB, SLC35E2B, ARHGAP31, CSRP1, BAD, ATP6V0D1, HDAC7, XIRP2, BRAP, FAM20C, PPFIBP2, STBD1, CHST2, CCM2, TMCO4, DHX38, AK1, SCAND1, ADI1, PPP4C, SGSH, TTLL7, ANKRD16, NCKAP5, STK32C, LRRN4, DELE1, TMC6, KIAA2013, HES7, SLC52A2, CDKN2A, GNAI2, NAXD, GGA1, MOCOS, MYO1C, GGTLC2, CSNK1G2, GOLIM4, PLEKHM2, ZNF708, PARD6A, ESS2, SPIB, TAGLN2, FBXL6, LCP1, MIEN1, SYK, DGAT1, CYC1, GGTLC1, MRPL49, SAMM50, DBNL, TMEM171, CCS, ZNF671, ZNF622, YJU2, IFNGR2, OTX2, HLA-DOA, MMACHC, KYAT1, MVD, HAGHL, HYCC1, PRDM7, DGLUCY, PCSK7, SCMH1, RPL34, H2BC3, PRADC1, CCHCR1, IFITM5, HSPA13, DNAJA3, CCDC150, ELL, PNMA8B, ASXL1, DNAJC3, PYCR2, FICD, LDHC, NDUFB4, SPI1, LMO4, BMERB1, GAK, SLC6A9, RASD1, OGN, ATG13, ATP6V0A1, OR8B8, STK25, ABCC3, RRP7A, CTDSP1, POLR2I, HID1, ZNF768, EDEM2, CSPG5, LRAT, ATF7IP, HROB, SRP68, PSMF1, DUS2, UNC45A, NAP1L4, NAT9, EFCAB6, PSMD4, TMEM102, PRSS22, DHX37, SCAP, GTF3C1, GNPTG, IRF4, LIMK1, KEAP1, RAD23A, MAP4K1, COQ8A, PNPLA7, NOP2, TRIM27, HSPA6, MPP2, KLF2, FERMT3, RBAK, SAFB, BRPF1, PIP5K1A, FXYD5, PRPF19, HFE, CIB1, BABAM1, TEC, RING1, DMP1, DDX24, TXN2, HIGD2A, GABRB3, RACK1, MGAT4B, DYNAP, PLEKHM1, PLOD3, PIGS, C11orf52, TSC2, RECQL5, RAB20, MRPL28, ZCCHC7, HPS6, AP2A1, CTSZ, DNM2, TAOK1, COL9A3, RGS3, GAB2, ASPSCR1, FBRSL1, CLPTM1, FGD3, NT5C, FMNL1, MLF2, ASB7, E2F4, BBLN, GABRB1, EHMT2, AAMP, TPTE2, ACBD4, OGDH, UBE2M, IFFO1, BCKDK, KMT2C, NACC1, KCNMA1, ATCAY, ACOT11, PPP3R1, OR10H3, DVL3, ING5, ATRAID, MANEAL, ANKRD12, DZANK1, DNAJC17, COQ6, SAMD14, DHX16, GCDH, PACS1, SMARCB1, ACD, SAMD1, TMBIM1, GPS2, LAMC2, MYL9, AATF, RPS6KB2, HLA-B, BAX, MTMR1, CXADR, SUGP1, RNPEPL1, GPAT4, NUDT18, FCHO1, MIIP, SLC2A13, CCDC137, MTCH1, POLR2E, PHKG2, FTH1, MITF, NAA60, TRAK1, POMZP3, FAM241A, H2BC17, CENPB, CD44, ATP13A2, ARL6IP4, TMEM147, IKBKE, PAK5, NTNG2, SSNA1, B4GALT1, RPP25L, FAM3A, AKAP13, HRAS, NXF3, ANG, NUDT14, APOBEC3F, CCDC71, PREX1, FXYD6, TYW3, ASXL3, UBA7, ATP5F1D, CUTA, HBP1, TAF1C, EFNA4, TBC1D22A, PMPCA, SNRPB, VAV1, COLGALT1, UGT1A8, SYNCRIP, MMP23B, CPSF1, KAT8, CAMK2N2, CDH6, SOX5, EFEMP2, INSM1, KLHL10, CPT2, MRC2, WDR46, ATRIP, CDHR1, ERCC2, CHTF8, EPN3, TPRX1, ALAD, AKR7A2, CRELD1, ARFGAP1, PRELID1, ARC, HECTD3, TUBG1, FOXP4, MRAS, ABCA6, MRPL12, BCL7C, CYB5R3, TOM1L2, GATAD1, ICA1, CD34, TCOF1, RMND5B, ZNHIT2, GRB2, DFFB, PHB2, NBEAL1, TPRG1L, RHOG, PKIG, IVD, CNTNAP3, MRNIP, HIP1, RNF41, CTC1, SLC39A3, MYO1G, ZNF672, ADCK5, TRMT1, SNTA1, PTTG1IP, VPS33B, BLK, CXXC1, ACAD10, LRSAM1, TKT, TADA3, LEFTY1, NPDC1, DYRK4, ARHGEF1, ALG3, REX1BD, PSPN, HAGH, HTRA3, APOBEC3C, CES2, ZNF358, HGS, EP300, ADD1, ARID3A, CD99, ARPC1A, WASF2, PAXBP1, DUSP3, SLC2A6, ALX1, VAC14, PGS1, NSF, ZNF76, ADIPOR2, ITPKB, FHIP2B, AKT1, B3GALT2, RNF220, TUBGCP2, EXTL3, C2orf80, ADGRG4, CIC, ABHD14A, MAP1LC3A, KLHL4, DOCK10, WNT6, IRF3, PPIB, ZDHHC18, ZNF581, EIF2B5, TRIM46, FA2H, MKNK2, SEPHS2, SPPL2B, SP110, CALCR, ERGIC3, MED13, MPV17L2, FARSA, NAPRT, CFAP299, BSG, DHX30, GPR153, SURF1, PHOX2A, SMARCD2, GRK6, COA8, PTK2B, LLGL2, EID2B, UBAP1, CDC34, CRTC2, BBC3, PRKCI, EXOC4, RPS6KA2, ABCA2, DIP2C, AGO3, PIAS3, EEF2, ZNF512B, NDUFS7, NSDHL, ARHGAP35, NEB, GJB3, TMUB2, MBOAT7, CAPG, SERPINF1, KIF21B, TECPR1, OS9, OR2C3, FLYWCH1, PHLDA3, PABPC1L, ST6GALNAC4, BCL7B, BCR, CASP5, FAM43A, ZNF576, ILRUN, HM13, MAPK3, BTBD2, F8A1, FBXW5, RRAS, ARHGEF11, RNASEK, TNPO2, TSPO, ZC3H12D, FAAP100, SH3GLB2, SNU13, SNRNP70, HRK, PHLDB1, CKB, CTSH, BAK1, GSS, SLC22A12, ARSA, CDK2AP2, SPATA20, TENT5C, AKR7A3, TMEM26, C4B, GGA3, XIAP, RALGDS, AXIN1, COL9A2, PRKD2, OXA1L, POLK, PABPC4, MAP2K3, MEPCE, FHOD1, MED24, HCFC1R1, SLC37A1, NR1H2, TMED1, IDH3G, DUS1L, PCBP4, SLC2A4RG, C6orf136, MYPOP, KRTAP1-3, ABHD17A, STX5, RNF123, UBL4A, CFAP91, MAP3K11, NIT1, NEUROG3, STK17A, MOGS, SLC25A3, H1-10, ZNF862, ANO9, PAOX, STAT3, PPM1M, CELF6, BSCL2, BAG6, EFCAB12, SMG9, AKT2, FBXL12, TRAF4, UCP2, DCSTAMP, ATF5, TNFRSF13B, DIABLO, RPL29, DNAAF9, LRRN2, NFIX, ZNF628, GPD1, TTC7A, METTL26, MPND, ARL2, RASSF7, CUEDC2, PI4K2A, AP3S2, BRD3, PRKCZ, GALNT2, SLC35F6, EMC8, ATP6V1B1, BAIAP3, GSDMD, PCDHAC2, GRN, PHC2, ZNF441, TUBD1, RXRA, POU2F2, SUPT6H, GMIP, FIS1, MCRIP2, CABIN1, FOXC2, NBAS, CIB2, ABL1, CHKB, NPTXR, TCF4, PACS2, CAPZB, MOB3A, MPST, LCAT, DGCR6L, CD151, MAP7D3, GDF5, NINJ1, LITAF, CMIP, SLC17A9, BTN3A2, ATG16L1, BTG2, ARTN, LMBR1L, FBXO41, LDHD, LTF, DCAF7, ATP1A4, SLC35B2, TMEM259, POLRMT, DENND2C, ANKFN1, AMPH, PLEKHG2, NECTIN1, DNMT3L, FBXW4, BMF, SMYD4, TMEM9, ANXA6, MSX1, ZNF692, SLC35H1, GARIN1A, TMEM214, ERCC1, RAPGEF1, EZR, FMNL3, ARL4C, CFLAR, SCAMP4, B4GALT7, INTS5, NEK1, ZDHHC12, SLC1A5, PLCG2, SH3RF3, FLOT1, MPG, ATP6AP1, DQX1, ACE, SPSB3, ATXN7L3B, CDK4, TMEM273, COG1, NMRAL1, RPL31, ABHD14B, H2BC12, RNF185, ETV6, BCAP31, HSF4, TFIP11, SDCCAG8, RAX2, EML2, TIGD5, DOHH, FRMPD4, POLD4, MUS81, NPC1, PEX5L, OR6A2, TCIRG1, FUT5, EBF4, ZGPAT, TJAP1, B4GALT3, PIAS4, USP11, ZNF346, ZC3H18, LENG1, H2BC9, APEH, OR1A1, APH1A, SH2B3, RUVBL2, ICAM3, NKD2, CHCHD10, PDXDC1, TXNDC11, PIGR, BMP8B, PRCC, SIRPA, SGSM2, EHMT1, SMPD2, PRDX2, NHP2, L3MBTL4, YWHAZ, GP9, TSGA13, BATF2, YIF1A, ZNF579, ITPK1, GABARAP, CCDC107, GTF2A1, NPRL2, S100A11, OR5AP2, PTPN7, GOLGA8F, HCN2, IKZF3, EEF1G, PSMD13, SHCBP1L, C3orf22, TRIOBP, CDH4, SLC15A3, SINHCAF, ECI1, DYNC2I2, SLC38A2, AMPD2, RAB4B, RC3H1, CLN6, THEM5, HERC2, NDEL1, EXPH5, TAB1, TBC1D9B, MANBAL, IP6K2, SLC39A10, JAK1, LRRC61, DYNLRB1, NCOA3, PAXX, RAB42, GTF3C5, MAPKAP1, FSAF1, DDAH2, AP1M1, APOC1, RAC3, CNDP2, RND2, GDNF, ZNF280B, RNF135, DXO, AFDN, RPS6KA4, SLX1A, DDX31, CAMK2D, NKX2-8, MIEF2, CLU, MYO18A, CMKLR1, ASMTL, TSPAN17, MECR, EGF, KLHL36, PRXL2B, ZBTB24, C1D, TTYH3, MAP4, CASP9, GOLGA6L10, TMEM120A, DHRS1, BLNK, TMEM161A, TMEM53, EYS, MAN2B1, GDI1, CDC40, SRGN, PDXP, PLEKHJ1, TGOLN2, BBX, CCT3, CSNK2B, AP1B1, ZNF395, CYTH2, WRAP73, R3HDM4, TOMM40, PPP2R5D, PRR14, POLR2C, VMP1, ACSF2, OPA3, BLOC1S1, USP10, CDH16, SLC50A1, PHB1, PRR7, FN3KRP, ISYNA1, TYSND1, SMG6, LYN, EXOC3, CD81, KDELR1, CYB5R2, GM2A, MGAT1, MVP, GET3, ARHGAP25, EDARADD, KRTCAP2, HAUS4, TUBA4A, DERL3, MOG, FAM50A, TET2, SHARPIN, MYG1, IFT122, B3GALT1, SUPT5H, NR2E3, CLIP2, ARAP1, MICU1, SIL1, OTUD5, CERS4, VPS13D, AKIRIN2, ZFAND2B, SIX4, TSEN34, H4C4, SEPTIN1, TBCD, SMARCC2, NAGLU, FKBP8, IER5, CHMP4C, SRSF4, TPGS2, CTSD, AP2M1, UBAP2, GNPDA1, ADIPOR1, PLEKHH1, CAPN1, TTC5, CST3, GTF2F1, TRAPPC12, IFITM2, TUBA3C, DMAP1, RPUSD1, HLX, RNH1, ATP6V0E2, GEN1, CPNE1, ARHGDIB, RNF167, SLITRK2, SLC2A11, FAM174C, ITPR3, CREB3, SLA, CRYGB, GIGYF2, RPS19, DOCK6, SYNGR2, ANKZF1, GEMIN7, WNT3, TAF10, FOXD2, ARHGAP24, DUSP1, PPP2R5B, FADS2, SPTAN1, ZSWIM3, GAPDHS, CC2D1A, PSMD2, ACP2, MXD4, INTS3, TPSG1, AK4, THTPA, ACTG1, C8orf33, NUBP2, FLAD1, ANO4, PLEKHA2, PCED1B, SNX27, HACL2, KCNC3, HEPACAM, CDK14, SRGAP3, INAFM1, DNPEP, NWD2, ARHGDIA, DHX33, MAF1, RPGRIP1, SYTL1, HEY2, RPUSD3, DCTD, GRAMD1B, DDX23, ENG, ABCA7, DIXDC1, LRP1, ARL14, NDST1, COPE, SLC12A9, GNB3, TRIM28, PGD, IRF2BPL, PTPN1, MADD, LMAN2, AUP1, UBA1, ATG9A, TMEM115, PES1, OGFOD3, RNF175, HMOX1, RAF1, PSAP, BIN3, CACUL1, TP53I11, PTPRD, H1-2, AAAS, JTB, HDHD5, CPM, TAPBP, DDX49, ARFIP2, TOP3B, TRABD, TPGS1, ATG7, EDC3, SNX8, ELAC2, ERP29, ZNF442, UCKL1, C16orf89, SLC35A4, GLG1, LAGE3, TTC33, ZNF668, NOS3, CMKLR2, CYBC1, ST6GALNAC2, MAPKAPK3, DNAJC22, EPS8L2, FGD6, SYCE1L, KLK1, USF2, RNF216, THOC5, BLTP2, FDXR, PMM2, ALDH16A1, LMF1, MAN2B2, CCDC22, GPR82, FGFR1, ZSCAN10, JADE2, PSMC3, PAFAH1B3, RAB36, APEX2, GPHA2, VPS37B, ACP5, NARF, FTHL17, ST14, NAA10, ZNF414, SIGLEC7, UBE2D2, KCNK6, KDM2B, AKR1B1, REEP4, EDC4, SRM, MTFP1, CNPY3, CDK9, RAB11FIP1, SSR4, SEC24C, DNASE1L2, SSU72, SLC67A1, ATP6V1A, NUDT22, KLHL21, FAM120A, RBM38, AP3D1, PTPN6, PHETA2, CST7, FBH1, ARX, TFR2, ANTKMT, SCO2, CBFA2T2, GUK1, CDIP1, ALKBH4, MYCL, SMIM12, FGD1, PCDHGA7, CCL22, LCE5A, FADS3, PPP1CA, CIAO3, FUCA2, PIN1, ATP2A3, DENND1A, CRISPLD2, PPME1, PLAU, CLIC1, TMEM134, GBF1, HLA-E, B3GNT9, GDE1, DDOST, SOFU1, HEATR6, POLR3C, SPATS2, ST3GAL1, JUN, FLOT2, PKN3, FAM53C, AKIRIN1, ZNF653, MEN1, TNIP1, IL32, VAMP3, NOC4L, GNB1, IDUA, FOXB1, GPNMB, MAFA, SLC37A4, NDUFV1, SSH3, PTPN23, SLCO4A1, FPGS, WNK2, ACADVL, VPS8, TTN, HDLBP, CTU2, RFNG, WBP1, GLB1, RAB40C, ACTL8, SORBS3, TIMP1, JMJD4, GUCA1C, HOXA3, ZXDC, TRIP6, MRPL53, RPL37A, SLC2A9, LSR, RNF24, CST5, MTG2, GTSE1, ARF1, NPC2, FUZ, CLMB, MRPL34, N4BP3, DAXX, CLN8, MSRB1, AAR2, DYRK1B, TSC22D4, LBX1, TMUB1, THAP7, AP2S1, VEGFB, BCL3, NRBP1, GPAA1, XPC, ATP1A1, FTL, DCXR, ST6GALNAC6, DRG2, SGSM3, WBP2, PABPN1, AK8, NDUFS8, PI4KA, GPX3, HOXA10, TSNAXIP1, MBD3, CHMP2A, THAP4, PMM1, MOB2, PRPF4, SUMO3, LARP1, ARHGAP27, STUB1, THBS3, RPS28, SDR39U1, DGKE, AKR1A1, PI4KB, ZBTB16, CDH19, BFAR, ACTN4, NT5C3B, UGT3A1, FAM174B, ARMC7, JAGN1, NAGPA, EIF2S1, PTPN18, STX6, SCAMP2, SENP3, SEC61A1, DCAF5, CFAP221, NFYC, PKM, RPL39, ZFPM1, SIRT2, SLC25A23, RHBDF2, SPG7, MAFB, ZBTB7A, DDX11, ZNF625, BRAT1, SLC1A3, IMPDH1, AARS1, SYT4, PIP4P1, PAF1, PRMT7, EMP3, ALDH9A1, CARS1, MPO, PPP1R18, ARRDC2, MARK3, BANF2, SLC9A2, MED29, SLC35C1, RPL13A, PTAFR, GUCD1, AMIGO3, ZER1, LMNA, SEMA3E, TYK2, CCDC54, PTPRE, RNF187, NAPA, CBX6, GAS7, TEX264, OTUB1, UCN3, COASY, CPTP, DUSP7, ASL, SF3A1, NCOA1, PRKAR2A, EIF6, CCNT1, CCDC92, FZD2, PATL1, WDR45, DCTN1, ING1, SERBP1, RAD54L2, IFI30, WWP2, LGALS8, TAF8, MRPL10, ATOX1, ARHGEF19, PARP6, HPCAL1, SFMBT2, COL1A2, SHMT2, CIAO2B, HMGCL, SPATA19, RPL27A, PSMB3, PIGQ, USP21, NCLN, PUM1, TRIB3, ECHS1, CIZ1, NBEAL2, PPAN, AEBP1, GNB1L, DNASE1L1, EHBP1, STRIP1, PHPT1, P2RX6, PDLIM1, TPM4, MRPL41, CCDC30, MCRS1, GAPDH, TGFB1, C3, MAPKAPK2, ITGA2B, MR1, HADHA, TRAPPC2L, PGLYRP4, PHACTR4, LRP10, KCTD20, TCF7L1, WDR81, ZBTB34, MYO9B, ACTR1B, H2BC13, FIBP, MPV17, NME6, GPR78, DPP7, LZTR1, PISD, NUP214, HLA-A, MBD1, P4HTM, CST2, CLSTN1, ACOT8, CORO7, PODN, ZDHHC24, PGM5, PCBP2, NUCB1, RPL10L, ZNF335, CHIT1, UNC93B1, ALS2, MED16, CSK, SERGEF, CBFA2T3, HEATR3, DENND2D, CD82, RNF25, YPEL3, DDX41, CRYZL1, PRR5, PLD3, COL6A2, AP1S3, FLII, CAPN12, PTPRJ, IQSEC1, FZR1, PPP1R15A, RGL2, RAB7A, INTS15, IRF5, GYS1, OPLAH, OSBPL10, PHKA2, NPRL3, GLMP, COMT, HMGN2, PLCXD1, TECR, GALNS, P2RX4, GPS1, RELT, POMGNT1, PDK2, DNTTIP1, CTSC, H2BC14, LAG3, DHRSX, PDK3, NR5A2, CNP, FBXL22, RNF40, SLC25A43, MYL3, RASD2, LRPAP1, SH3TC1, CYP27A1, RABGGTA, PLEKHF1, EIF4G1, RBM10, LLGL1, PGF, NFKB2, PPEF2, PLIN3, METTL21A, ASB6, ZFP36, GFUS, ELOF1, ATP1A3, ARHGAP33, HTT, HNRNPUL2, PPP1R11, CBX4, UNC5A, HEBP2, FITM1, GMPPA, GPC5, CLN3, IER5L, LEFTY2, IFT70A, CNNM3, PTOV1, PTGES2, GSTK1, SMG5, GTPBP1, YIPF3, BOK, FGD4, JUNB, CSNK1D, NDUFA13, IFRD2, RALGPS1, NQO2, ORAI1, PCDHB10, ITLN2, SELENOO, H3-3A, SH3BGRL3, LPAR2, PLOD1, KCNN4, CSTB, NFKBIB, ARIH2, SIKE1, PPP2R1A, FXR2, BANF1, SLC35E1, TNF, F11, SS18L1, TOE1, XPO6, IFT27, TSPAN4, VGLL4, GRIPAP1, GRHPR, C11orf68, CAPNS1, ATP6V0B, SSB, MAN1B1, CTNNBL1, TRIM47, PURA, LRRTM3, GTPBP6, FLNA, PCSK1N, DGKZ, MAP4K2, PLCD1, SPZ1, FNDC4, THOC6, TCF25, HLA-DMA, EI24, UBXN1, PPP1R8, RNF215, MRPL4, DAP, EFR3A, FBXO2, PRDX5, ATP6V0C, CACFD1, BTBD8, ZNF526, ACAP3

Column: OTT-6-447-S4.xml.xls-t-test_p-value_threshold_0_05-Unnamed_74
Caption: Health. The fold changes of genes that were upregulated in cancer are also reported (**Supplementary Table 4**)  The fold change of genes that were upregulated in cancer
Genes (639): SHMT2, LARS2, DPYSL4, ETV7, SGTA, SYNE1, NCSTN, KCNA4, TNXB, PTN, DFFB, CACNA1E, PRF1, ACTR1A, ACD, PFKL, ADCY1, NKAIN1, BTN3A2, SLC30A5, IER2, PXMP2, RAB29, ST6GAL1, TFPT, DHRS1, SZRD1, HIGD1A, TNNI3K, PREB, ORMDL2, DPH2, SHANK2, CYRIB, EEF1D, DST, PCMT1, TMEM63A, HMGN4, CBFB, GABARAPL2, GFUS, WDR12, GRM1, KLK8, EWSR1, ZMAT3, GPRC5C, PSMA7, SYDE1, DRAM1, RLBP1, MSN, FIG4, CBX1, NKG7, WNT2B, OPLAH, TRMT112, TTLL1, PDLIM5, ACOT7, PIEZO1, APBB1IP, LLGL2, MERTK, CHMP1A, APOBEC3G, AIMP2, CCT7, ITGA3, FARSA, TMEM214, TTC1, PAGE4, SLC25A17, AGAP2, FLI1, ME2, MGAT2, CLIP3, PDIA2, GBP1, SLCO2A1, SNX11, TM2D1, RNF170, VAMP4, HIF1AN, UBL5, ELK1, MAGOHB, GABRA6, PSMA4, TNFRSF9, WBP1L, C11orf24, CYB561, XCL2, RPE, POLR2K, VOPP1, ALOX5AP, RBP4, MPDU1, PIGN, PSMC5, SPECC1L, CHRM3, TGM3, VIPAS39, DNAJC1, EPHX3, ACTN4, MED8, RAB6A, VPS41, SIGLEC6, NLK, MED20, CFAP298, TESK1, HNF1A, PPP2CB, BTN3A1, TSC22D2, ZMYM6, CSTPP1, TFCP2, CRELD2, CLTB, PANK2, HYAL3, OPCML, PDCD6, DDX49, HMG20B, GZMA, PSD4, TMCO1, CMAS, CYTH2, COL4A3, PAOX, DHRS4L2, DHRS4, CRYGA, NMT1, ERG28, XCL1, ITGA7, DUT, DNAJC4, KEAP1, EPS8L1, ITIH2, LARP4B, TMX2, NDUFB3, MCCC2, CLIC3, IER3IP1, ZNF672, SNAPC3, IL17RC, MUC3A, DEPP1, ARFRP1, HLA-F, PRR5L, PPP1CA, VRK3, HDGF, GYG1, SND1, NPY1R, CARS1, GSDMD, GCDH, ECHDC2, SLC38A6, CORO1A, INTS11, EVA1B, PGM1, STK10, AURKAIP1, IKBKE, PPA2, ARF1, MRPL28, AIFM1, TBCE, SCRT1, TMEM126B, SMTN, BMPR1A, CTSO, NME2, NFYC, C1orf21, EFNA5, CSNK2B, H6PD, OGG1, AURKA, RER1, SMYD2, SPCS2, MTG1, TOX, CRIPT, C11orf68, NCOR2, SPRING1, MGST3, ABHD17A, HPCAL1, ENY2, WASHC3, TLR5, CFAP43, GNB1, SGPL1, SIPA1, FAM168A, NPPC, UCP2, TEX264, FOXD1, LOXL2, ALG8, DUSP5, COLEC10, SEC22B, ADAM23, ADAMTS7, CFAP74, C1GALT1C1, MYL6, DGUOK, DBF4B, TDRD1, ACTA2, RAB6C, RGS9, RGSL1, MLEC, TAGLN2, GTF2H4, CHTOP, RAB27A, GART, BRDT, ASH2L, FKBP4, PSMC4, CTNS, AARS1, CLCA2, PSMD4, SNRPD3, SLC25A11, HPRT1, TMCO6, GNL3L, TG, FAM186A, CD3D, SGCD, UQCR10, INTS7, FLII, CDK4, SNX1, MAVS, SDHC, GBA1, OSTM1, SEZ6L2, NGB, MRPL24, OR10H3, UTP6, IVD, SAA4, RRP7A, ZNF688, KCNJ5, ZNF821, CDK2AP2, BMERB1, MLF1, TRPM3, ACLY, BBIP1, RB1, HIP1, IL27RA, PRDX1, SLC18A1, RBM26, PRDM13, TRAPPC3, SRC, YPEL1, VKORC1, GUK1, DUSP2, NEK4, COL1A1, RBM14, YBX3, ACTR3B, GMPPA, FBLN5, NUMB, DPP3, EPCIP, COPS7A, MRPL13, P4HA2, GMPR2, RBCK1, CKLF, TMBIM6, TMEM258, C11orf71, RPS27L, EFR3B, GREM2, ATAD3A, SLC6A5, SRBD1, GALK2, EPOR, TMED1, SASH1, HDAC1, LDAH, LIG3, PNKP, SHQ1, EML2, PARK7, VIPR2, DRD2, WDR45, GRIN2D, RUVBL1, CYB5B, GHITM, LRFN3, FDXR, MPO, RIMS3, TMPRSS2, SPRY4, IL18, SLC30A3, YKT6, AHCYL1, AK2, POLR2L, TMEM144, RAB11A, DAD1, KDELR2, ABCC5, RPN1, PREP, RPH3AL, EYA2, GYS1, MYDGF, SYT11, MYCBP, TNIP2, DAPK2, IRF2, ARHGEF26, COX15, PCK2, TXN, TMUB2, PIAS4, DTYMK, TOR1B, CELSR1, VGLL4, NDUFA8, CFDP1, NFKBIB, STK39, SGCE, STK16, ADORA2A, TMED9, ADARB1, PRTN3, RARG, CAPN2, RCC1L, RNF19B, NUDCD3, ABO, STYXL1, TAT, PCBP4, KLRD1, HSDL2, SLC35A1, BECN1, UBA1, CPNE1, KRT7, ATF6B, DBI, STIP1, RDH11, MAP2K6, SLC1A5, AIM2, ITGA10, COQ4, PSMB2, BAX, PPP6R2, HSPA8, UBE2L3, SSBP1, ATP5MF, P3H1, DEXI, MRPS14, ARL6IP5, NEU3, NBR1, LAMTOR5, DDB1, ARMH3, ATP5PB, SLC7A10, HTRA2, RAB4B, FDPS, RNF6, TF, IKBKG, CCL18, RAD51C, IQCE, WDR59, DCAF11, TAF10, ELAVL1, PSMD8, SF3B3, PTPRCAP, DLX4, CSTB, SLC75A1, SLC35A2, OGFOD2, APOBEC3C, PPIA, CTRB2, NAA10, ELP4, ZKSCAN7, PANK4, ANAPC5, UNC45A, NELFE, DALRD3, ANTKMT, FIBP, CHMP2A, GCNT1, TPST2, PRMT5, DOK1, UBA3, FLOT1, ACSL5, PPIB, YIF1A, PSME3, YIPF2, CLC, ACOT13, SEC61A1, HFE, ABAT, BTN3A3, HNRNPA0, PLPP2, S100A4, EHD1, HMBS, HIRA, CSRP1, BAK1, CRYAA, EPN2, RAC2, POP4, CREB3, EXOSC4, REEP5, CCDC22, COMMD4, PLAAT3, CALM3, LYPLA1, NSF, EIF2B3, RBM3, SPATS2L, PSMA5, MTCH2, RAB28, KHDRBS3, TRPV2, DCAF7, RRBP1, FKBP2, PFN1, PUDP, P4HB, BLOC1S1, TRPC4AP, CINP, BRINP2, NUSAP1, ICMT, CEP104, SLC38A10, TRD, PTX3, TIMP3, RTF2, GDF10, M6PR, PTGER2, PTPA, SNRPD1, CEACAM3, APOBEC3F, TOX3, COPS6, TM9SF1, FKTN, GCH1, MAPK4, LAIR2, CUEDC2, MFGE8, IFFO1, ACP2, SRI, CNPY2, UGDH, ECPAS, BATF, NNT, FKBP9, SERPINB3, DHRS7B, CALD1, NME1-NME2, ADAM19, SLAMF7, GEMIN7, NDUFB2, NDUFS6, PRRG1, AATF, NFATC2IP, WDR77, ARFIP1, SLC35A5, JAK2, PKD2L2, YIPF4, TMEM230, APMAP, SLC38A7, DIO1, CNTNAP2, HACD1, RAB4A, SLC25A20, MED16, TAF12, HS1BP3, APEH, CACNA1D, EIF4E2, PDIA6, RPS6KC1, CYB5A, KCTD17, MAT2A, SMAD5, FAAP100, ATP2B4, ATP6V0E1, NRL, PSMA1, DESI1, SKIC8, AAMDC, PLPBP, N4BP2L1, ESYT1, GPR37, HDGFL3, AHSA1, PIN4, TRIM14, TARP, MRPL20, ISG20, PPP1R11, NDUFAF1, CHMP4A, MSRA, ALDH18A1, PSMD2, SHMT1, G3BP1, ELOVL1, MYH15, ZFP64, DECR1, RNASEH2A, GANAB, CD8B
